Source: Rummagene, which extracts columns of genes from supplementary tables. Genes are given as human symbols even where the study used another organism, and not in the table's order.

Genes (38): ABCA7, ABI1, ABTB1, AKAP8, ANPEP, AP1G2, APOL1, ATF2, BCOR, BOLA3, CARM1, CASP8, CDK5RAP2, CEP164, CEP57, CHCHD7, COX16, CRAT, CRYZ, CRYZL1, DGUOK, DPH3, EED, EHMT2, EZH2, FES, FIP1L1, FYN, GGCT, GNAS, GTF3C1, GUSB, HNRNPA2B1, HNRNPH1, HNRNPM, IDH3G, INTS13, INTS3
Column: mmc1.pdf-0-Gene_name; mmc2.pdf-12-Gene_name

Genes (36): IRAK4, ITGA5, ITGB3BP, KARS1, KDM6A, LAS1L, LST1, MAP4K2, ME2, MED24, MKNK1, MTMR14, NABP1, NBEAL2, NOTCH2, NPRL3, P4HA1, PCBP2, PDE3B, PICALM, PLEKHM2, PNISR, PPHLN1, PSMA4, RHOT2, RIT1, RMDN1, SETD5, SKIC2, STK39, STRAP, TMEM184C, TRIM11, WDR45, XPO1, ZNF195
Column: mmc1.pdf-1-INTS3; mmc2.pdf-13-INTS3

Paper: PMC12866159
